Paper: PMC8339057
Gene lists read by software from the paper's tables and supplementary files (Rummagene). Names were converted to human gene symbols, whatever the organism studied; row order is not kept.

Column: 41598_2021_95039_MOESM5_ESM.docx-0-Gene_symbol
Caption: control cells; similar results were obtained for PD cells co-cultured with BMSCs (Supplementary Fig. **S1**)  Supplementary Table S1
Genes (20): CDK9, E2F1, E2F4, FOXM1, FOXP1, GTF2B, HBP1, HDAC1, HDAC2, ING2, NELFA, PHF8, RB1, RBL2, RNF2, SAP30, SIN3A, TAF1, TFDP1, XRN2

Column: 41598_2021_95039_MOESM6_ESM.docx-0-Gene_symbol
Caption: while the up-regulated genes were preferentially targeted by ERG, NR3C1, and BHLHE40 (Supplementary Table **S2**)  Supplementary Table S2
Genes (19): BHLHE40, CTCF, EBF1, EGR2, EGR3, ERG, FLI1, IKZF1, JMJD1C, KDM2B, KMT2A, MAX, MAZ, MYB, MYC, NR3C1, PML, RUNX1, TCF4
